Source: Rummagene, which extracts columns of genes from supplementary tables. Genes are given as human symbols even where the study used another organism, and not in the table's order.

Genes (1217): ABCC5, ABCF3, ABHD1, ABHD11, ABHD12, ABL2, ACACA, ACBD6, ACLY, ACP1, ACSS2, ACTB, ACTL6A, ADAM15, ADAR, ADCK5, ADCY3, ADI1, ADIPOR2, ADISSP, ADNP, ADRM1, AFDN, AFMID, AFTPH, AGBL5, AGK, AHCTF1, AHCY, AIFM3, AIMP2, AKAP9, AKT2, ALKBH4, ALKBH8, ALMS1, AMN1, AMZ2, ANAPC1, ANAPC13, ANGEL2, ANKRD23, ANKRD27, ANKRD39, ANKRD46, ANLN, ANP32E, AP2B1, AP2M1, APH1A, ARFGEF1, ARFRP1, ARHGAP39, ARHGEF11, ARMC1, ARMC10, ARMC7, ARPC5, ARVCF, ASB15, ASCC2, ASH2L, ASNS, ASPM, ASPSCR1, ASXL1, ASXL2, ATAD2, ATAD2B, ATL2, ATN1, ATP11B, ATP13A3, ATP23, ATP2C1, ATP5MF, ATP5PD, ATP6V1C1, ATP6V1C2, ATP6V1E2, ATP6V1F, ATP9A, ATXN7L1, ATXN7L3B, AURKA, AUTS2, AVL9, AZIN1, B3GALNT2, B3GNT2, B4GALNT3, B4GALT3, B4GALT5, BAG4, BAIAP2L1, BAZ1B, BBS10, BBX, BCAS3, BCAT1, BCKDHA, BCL11A, BCL9, BCLAF1, BDH1, BET1, BIRC5, BIRC6, BOLA3, BOP1, BORCS5, BPNT1, BPTF, BRIP1, BRIX1, BUB1, BUD23, BZW2, C12orf60, C19orf47, C1orf115, C1orf226, C1orf35, C5orf22, C7orf25, C8orf33, CABYR, CACYBP, CAD, CADM4, CALU, CANT1, CASC3, CASP2, CBFA2T2, CBLL1, CBX2, CBX3, CCDC117, CCDC126, CCDC137, CCDC138, CCDC157, CCDC47, CCDC50, CCDC59, CCDC77, CCDC97, CCND1, CCNE1, CCNE2, CCT2, CCT3, CCT4, CCT6A, CCT7, CDC25B, CDC42BPA, CDC45, CDCA7L, CDH12, CDH26, CDK13, CDKN1B, CDR2L, CDV3, CEBPG, CEBPZ, CENPA, CENPF, CENPL, CENPO, CENPQ, CEP170, CEP250, CEP68, CEP72, CFAP92, CGREF1, CHCHD3, CHCHD6, CHD4, CHD6, CHEK2, CHMP4B, CHMP4C, CHRM3, CHRNB2, CHST10, CKAP2L, CKS1B, CLASP1, CLCN2, CLDN4, CLEC2D, CLIP2, CLK2, CLSTN3, CMAS, CNIH4, CNNM4, CNOT4, CNP, COG1, COG2, COG5, COL28A1, COLEC11, COMMD1, COMMD2, COPS5, COX17, COX5B, COX6B1, COX6C, COX7A2L, COXFA4, CPA2, CPLANE1, CPNE1, CPNE3, CPSF3, CPSF4, CPSF6, CRCP, CRIPT, CRISPLD1, CRKL, CRPPA, CRYBB2, CRYGS, CSE1L, CSPP1, CSTF1, CTSA, CTTN, CWF19L2, CYB561, CYC1, DAP3, DARS1, DARS2, DBF4, DCAF13, DCAF6, DCAF7, DCUN1D1, DCXR, DDRGK1, DDX1, DDX11, DDX27, DDX42, DDX52, DDX59, DENND11, DGAT1, DGCR8, DGKG, DGUOK, DHX40, DHX57, DHX9, DIDO1, DLD, DLG1, DLL3, DNAH11, DNAH14, DNAJB11, DNAJC2, DNAJC21, DNAJC27, DNAJC30, DNAJC5, DNAJC7, DNM1L, DNMT3B, DNTTIP1, DPM3, DPY19L3, DPY30, DSCC1, DSN1, DSTYK, DTL, DUS1L, DUS4L, DUSP10, DUSP16, DVL3, DYRK2, DZIP3, E2F1, E2F5, E2F6, E2F7, ECE2, ECH1, ECT2, EDEM3, EEFSEC, EEPD1, EFR3B, EGFR, EHBP1, EHHADH, EID2, EID2B, EIF2AK1, EIF2AK2, EIF2B4, EIF2B5, EIF2S2, EIF3B, EIF3H, EIF4A2, EIF4A3, EIF4EBP1, EIF4G1, EIF5B, EIF6, EIPR1, ELMOD3, ELOC, ELOVL2, ENAH, ENSA, ENTPD6, ENY2, EPB41L1, EPCAM, EPHB3, EPPK1, EPRS1, ERC1, ERLEC1, ERLIN2, ESF1, ESRP1, ETV5, EWSR1, EXO1, EXOC3, EXOC7, EXOSC5, EYA2, EZH2, FAAP100, FADD, FAIM, FAM133B, FAM161A, FAM185A, FAM20B, FAM90A1, FAM91A1, FANCL, FASN, FASTKD4, FBL, FBXL18, FBXO11, FBXO41, FBXO9, FDPS, FEZF1, FGF12, FH, FIRRM, FITM2, FIZ1, FKBP4, FKBP9, FLAD1, FLVCR1, FN3KRP, FOXK2, FOXM1, FOXP2, FXR1, FYTTD1, FZD9, GALNT14, GAPDH, GARIN1B, GCC2, GEMIN6, GEN1, GFM1, GGA3, GGCT, GGPS1, GGT7, GINS1, GMPS, GNAS, GOLGB1, GOLPH3, GON4L, GOSR2, GPAA1, GPATCH1, GPATCH2, GPATCH4, GPD2, GPN1, GPR160, GPR19, GRB7, GRHL1, GRHL2, GRIP1, GSS, GTF2E1, GTF2I, GTF2IRD1, GTF3C2, GTPBP10, GTPBP8, GXYLT1, GYG1, GZF1, H2AC25, H2AZ2, H2BC26, H3-3A, HADHB, HAUS5, HAX1, HBS1L, HCN3, HDGF, HDHD5, HEATR1, HEBP2, HERPUD2, HGS, HIBADH, HIC2, HIP1, HIRA, HLTF, HMGCS1, HNRNPL, HNRNPU, HNRNPUL1, HOXC4, HOXC6, HOXC9, HPCAL1, HPS4, HS1BP3, HSF1, IARS2, IFT122, IFT52, IGF2BP2, IGF2BP3, IGHMBP2, IGSF9, IL20RA, ILF2, ING3, INPP4A, INTS1, INTS2, INTS7, INTS8, IPO9, IQGAP3, ISY1, JMJD4, JPH1, KCNG1, KCNG3, KCNMB3, KCNS3, KCTD3, KDM5A, KDM5B, KHDC4, KHK, KIAA1549, KIAA1671, KIDINS220, KIF14, KIF21A, KIF3C, KIFAP3, KLHDC10, KLHDC9, KLHL11, KLHL22, KLHL24, KLHL31, KLHL7, KPNA2, KRAS, KREMEN1, KRIT1, KRR1, LACTB2, LAPTM4B, LBR, LCLAT1, LDAH, LDHB, LEKR1, LEMD3, LGALS8, LIG3, LIN9, LIPT1, LLPH, LMBRD2, LMLN, LMTK2, LPGAT1, LPIN1, LRATD2, LRCH3, LRFN1, LRRC14, LRRC37A3, LRRC69, LRRCC1, LSG1, LSM14A, LSM14B, LSM5, LSR, LTO1, LZTR1, MAGEF1, MAGI2, MAL2, MAP3K13, MAP4K3, MAP6D1, MAP7, MAT2A, MATCAP2, MAVS, MBD4, MCCC1, MCM2, MCM3, MCM6, MCM7, MDH1, MDH2, MED12L, MED13, MED15, MED24, MED30, MEGF8, MELTF, MEMO1, MEST, METTL13, METTL27, METTL2A, METTL2B, MFSD11, MIA3, MIB1, MISO1, MIX23, MKLN1, MKRN1, MLF1, MLF2, MMP11, MMUT, MOGS, MORN2, MOSPD3, MPP2, MPV17, MPZ, MRM1, MRM2, MRPL13, MRPL18, MRPL19, MRPL3, MRPL30, MRPL32, MRPL33, MRPL45, MRPL47, MRPL51, MRPL55, MRPL58, MRPS14, MRPS17, MRPS21, MRPS24, MRPS28, MRPS33, MRPS35, MRPS7, MRPS9, MSH2, MSH6, MSL1, MTA3, MTBP, MTFR1, MTHFD2, MTIF2, MTMR12, MTNAP1, MTR, MTX1, MUC20, MYB, MYBL2, MYC, MYCN, MYH7B, NAA50, NARF, NAT9, NAXE, NBN, NCAPD2, NCAPG2, NCBP2, NCK2, NCOA1, NCOA5, NCOA6, NCSTN, NDRG3, NDUFA9, NDUFB4, NDUFB9, NECTIN4, NEK2, NF2, NFE2L3, NFS1, NHSL1, NINL, NIPBL, NIPSNAP1, NIT2, NLE1, NLGN1, NLK, NMD3, NMNAT3, NNT, NOL10, NOL11, NOP56, NOS1AP, NPLOC4, NRCAM, NSD3, NSL1, NSUN2, NT5C, NTF3, NUDCD1, NUDCD3, NUDT1, NUDT17, NUDT19, NUF2, NUMBL, NUP107, NUP133, NUP155, NUP85, OBSCN, ODC1, ODR4, OPA1, OPLAH, OSBPL1A, OSBPL2, OTUD6B, OTUD7B, OTX1, OXCT1, P4HB, PABPC1, PABPC1L, PACC1, PAF1, PAIP1, PAK1IP1, PAK2, PARL, PARP1, PARP9, PAWR, PBX1, PCCB, PCMTD2, PCNA, PDAP1, PDCD2L, PDCD5, PDCD6, PDCL3, PDIA6, PDRG1, PEPD, PES1, PEX1, PEX13, PEX19, PEX26, PEX5, PEX7, PFDN2, PFDN4, PFN2, PGAP3, PHB2, PHC1, PHF14, PHF20L1, PHLDB3, PI4KA, PI4KB, PIGC, PIGM, PIGS, PIGT, PIGZ, PIK3CA, PIK3CB, PILRB, PKP2, PKP4, PLAAT1, PLAGL2, PLCB1, PLCB4, PLEKHA5, PNPT1, PODXL2, POFUT1, POGK, POGZ, POLD2, POLDIP2, POLG2, POLQ, POLR1A, POLR1B, POLR1F, POLR2K, POP1, POU2F1, POU6F2, PPDPF, PPFIA1, PPFIA4, PPHLN1, PPIL2, PPM1D, PPM1G, PPM1L, PPP1R16A, PPP4R3B, PRDX6, PREB, PRELID3B, PRKRIP1, PROCA1, PRPSAP1, PRR11, PRR19, PRUNE1, PSMA7, PSMB4, PSMC2, PSMC4, PSMD12, PSMD2, PSMD3, PSMD4, PSME4, PTCD1, PTPRA, PUF60, PUS7, PYCR3, PYGB, QRICH2, QTGAL, QTRT2, RAB3IP, RAB40B, RAB4A, RAB6B, RABGEF1, RABL3, RAD1, RAD21, RAD51AP1, RAD51C, RAD54B, RAE1, RALA, RALGAPB, RALY, RANBP1, RANBP2, RASAL2, RBAK, RBBP5, RBL1, RBM34, RBM38, RBM39, RBM42, RDH14, RECQL5, REPS1, RFC2, RFC4, RFNG, RGS9BP, RHBDD3, RHBG, RHPN2, RICTOR, RIMOC1, RIMS2, RINT1, RIOX2, RIPK2, RLIG1, RMND5A, RNASEH1, RNF103, RNF114, RNF115, RNF187, RNF2, RNF216, RNPEP, RO60, ROCK2, RP9, RPA3, RPIA, RPL23A, RPL24, RPL31, RPL37, RPL38, RPL7, RPL8, RPN2, RPRD2, RPS19, RPS21, RPS27A, RPS6KB1, RPS6KC1, RPS7, RPTOR, RRM2, RRP15, RSBN1L, RTN4R, RUVBL1, RXRG, RXYLT1, RYK, SALL4, SARS2, SAXO6, SCAMP3, SCAND1, SCRIB, SCRN1, SDF2, SDHA, SDHAF3, SDHC, SDK1, SEC14L1, SEC16B, SELENOI, SELENOT, SEMA4C, SENP2, SENP5, SERAC1, SERTAD4, SETDB1, SFT2D2, SH2D6, SH3BP5L, SINHCAF, SIPA1L3, SKA2, SKP2, SLC25A10, SLC25A13, SLC25A36, SLC25A40, SLC25A44, SLC26A11, SLC29A4, SLC30A3, SLC30A6, SLC33A1, SLC35E3, SLC37A3, SLC38A10, SLC38A12, SLC4A1AP, SLC5A6, SLC67A2, SLC6A13, SLC7A10, SLC7A9, SLC9A2, SLCO1A2, SMARCB1, SMARCD2, SMC4, SMC6, SMG5, SMG7, SMO, SNAP29, SNAP47, SNRNP200, SNRPA, SNRPD1, SNRPD3, SNRPE, SNX16, SNX27, SNX8, SOCS7, SPAG1, SPAG5, SPAST, SPINT2, SPRED2, SRP9, SRPK2, SS18L1, SSBP1, STAMBP, STAU1, STAU2, STK31, STK38L, STRAP, STRN, STX16, STXBP5L, STYK1, STYXL1, SUMO2, SUPT7L, SVOPL, SYCP2, SYNJ2, SYNRG, SYS1, SYT1, SYT2, TADA1, TAF15, TAF1A, TAF1B, TAF2, TAF4, TAF5L, TAF6, TAGLN3, TARBP1, TARS1, TARS2, TAS2R5, TASP1, TATDN1, TATDN3, TBC1D23, TBCB, TBCCD1, TBCE, TBL2, TBPL1, TBX1, TBX19, TCP1, TDRKH, TEAD4, TERF1, TFAP2A, TFAP2C, TFB2M, TFDP2, TFIP11, TGFBRAP1, TGIF2, TGOLN2, THAP5, THAP7, THAP8, THOC5, THUMPD2, TIPARP, TIPRL, TK1, TLCD1, TM7SF3, TM9SF4, TMED4, TMEM106B, TMEM131, TMEM147, TMEM14B, TMEM14C, TMEM182, TMEM185B, TMEM209, TMEM267, TMEM63A, TMEM65, TMEM9, TMEM94, TMEM97, TNK2, TNPO3, TOMM20, TOMM34, TOMM7, TOMM70, TOP1, TOP1MT, TOP3B, TOPBP1, TOR1AIP2, TOR3A, TPD52, TPM3, TPR, TPRA1, TPX2, TRA2B, TRAF4, TRAM2, TRAPPC9, TRIM11, TRIM24, TRIM37, TRIO, TRIP13, TRMT2A, TRMT61B, TRPS1, TRRAP, TSC22D2, TSEN15, TSFM, TSLIG3A, TSLIG3C, TSN, TSNAX, TSPAN33, TSPYL5, TTC14, TTC27, TTC32, TTC39C, TUBD1, TULP3, TXNRD2, TYW1, UBA2, UBA5, UBAP2L, UBE2C, UBE2O, UBE2T, UBE2V1, UBR5, UBXN2A, UBXN4, UBXN7, UCK2, UFC1, UGT3A2, UHMK1, UNK, UQCR10, URB2, USP13, USP18, USP34, USP39, USP42, UTP23, VANGL2, VAPB, VCF1, VIRMA, VKORC1L1, VPS37D, VPS45, VPS50, VPS54, VPS72, VPS8, VSNL1, VWDE, WASL, WDCP, WDR43, WDR53, WDR5B, WDR62, WDR70, WIPI2, WNK1, WTAP, XCL1, XPO1, XPOT, XRCC1, XRN2, YARS2, YDJC, YEATS2, YEATS4, YIF1B, YIPF4, YTHDF1, YWHAQ, YWHAZ, YY1AP1, ZBTB35, ZC3H11A, ZC3H3, ZCRB1, ZDHHC17, ZDHHC23, ZDHHC8, ZFAND1, ZFP30, ZFP41, ZFR, ZFTRAF1, ZHX3, ZKSCAN1, ZMYND8, ZNF107, ZNF12, ZNF124, ZNF138, ZNF16, ZNF212, ZNF217, ZNF250, ZNF260, ZNF280A, ZNF280B, ZNF281, ZNF3, ZNF30, ZNF302, ZNF34, ZNF341, ZNF343, ZNF384, ZNF420, ZNF428, ZNF451, ZNF507, ZNF512, ZNF512B, ZNF514, ZNF529, ZNF565, ZNF566, ZNF567, ZNF571, ZNF574, ZNF581, ZNF607, ZNF669, ZNF670, ZNF695, ZNF696, ZNF7, ZNF70, ZNF703, ZNF707, ZNF74, ZNF777, ZNF786, ZNF789, ZNF793, ZNF875, ZNF92, ZNFX1, ZNHIT3, ZNRF3, ZRANB3, ZSWIM3
Column: IJC-147-2957-s005.xlsx-Sheet1-Unnamed_4
Caption: removed. The candidate genes for each subtype validated in the TCGA are listed in **File S5**  File S5  Click here for additional data file

Genes (213): AAK1, ABL2, ACTB, ACTR3B, ACTR3C, AGAP3, AKAP9, AKT2, AMFR, ANAPC1, ARFRP1, ARHGEF1, ARPC1B, ARPC5, ATP6V1C1, AUTS2, BAZ2B, BBS2, BCAS4, BCAT1, BET1, BLOC1S3, BRI3, C1orf115, C6orf89, CABIN1, CANT1, CBX2, CCDC136, CCDC50, CDK13, CDKN1B, CDV3, CEP170, CHCHD7, CIRSR, CLDN4, CLEC2D, CLIP2, CLSTN3, CNPY3, CPLANE1, CPNE2, CRYBG3, CTSA, CYBC1, CYP20A1, DCTN1, DDX59, DHRS4, DIDO1, DNAJB9, DNAJC27, DNAJC5, DPY19L3, DRC8, DTNBP1, DYRK3, DZIP3, E2F5, EDEM3, EFR3B, EIF4ENIF1, ELMOD3, ERLEC1, EWSR1, FAAP100, FAM117A, FAM133B, FCRLB, FIS1, FKBP1A, FMNL2, FNDC3B, GARRE1, GCC2, GGA1, GLI2, GNAO1, GNAS, GOLGB1, GRB14, HDGF, HEATR5A, HERPUD2, HIP1, HLA-A, HM13, HNRNPU, HPCAL1, HSF1, ILRUN, ING3, IRF9, IWS1, JAZF1, KATNB1, KCTD3, LPIN1, LSM14B, LUC7L3, MAP3K20, MAP4K4, MAT2A, MAVS, MIA3, MKLN1, MOCS1, MPV17, MPZ, MR1, MSH6, MTR, MTRR, MYLIP, MYO1B, NCK2, NLK, NRL, NUDCD3, NUDT3, OPLAH, ORMDL1, PABPC1L, PDK2, PEA15, PHC1, PLD1, PLEC, PLTP, PMS1, POGZ, POLH, PPDPF, PPM1F, PRKAG2, PRKD3, PRKRIP1, PSD4, PSME3IP1, PTPN18, PXMP4, RALB, RALGPS2, RALY, RBM33, RBM39, RBMS1, RNF216, ROCK2, RRBP1, SEC16B, SEC23A, SEC62, SLC26A11, SLC29A1, SLC38A7, SLC5A6, SLC7A10, SMG5, SMTN, SRGAP2, SRP54, STX16, SYMPK, SYS1, TAF5L, TAPBP, TCN2, TDRKH, TGOLN2, TIPARP, TMEM64, TMTC1, TOR1AIP1, TOR3A, TRAM1, TRIM4, TSC22D2, TSPYL5, TTC21B, TYW1, UBR5, UBXN4, UFC1, VIRMA, VPS50, WDR26, WDR33, WIPI2, WNK1, YEATS2, YIPF3, YIPF4, YTHDF1, ZBTB38, ZC3H11A, ZHX3, ZMYND8, ZNF160, ZNF2, ZNF235, ZNF318, ZNF341, ZNF350, ZNF420, ZNF451, ZNF519, ZNF614, ZNF780A, ZNF792, ZNFX1, ZRANB3
Column: IJC-147-2957-s005.xlsx-Sheet1-Unnamed_6
Caption: removed. The candidate genes for each subtype validated in the TCGA are listed in **File S5**  File S5  Click here for additional data file

Paper: PMC7540694 (part 2 of 2)
